Paper: PMC8349660
Gene lists read by software from the paper's tables and supplementary files (Rummagene). Names were converted to human gene symbols, whatever the organism studied; row order is not kept.

Column: CPR-54-e13088-s001.docx-0-Identified_proteins
Caption: Scientific, USA was used for immunodetection. The primary antibodies used are listed in Table **S2**  Supplementary Material  Click here for additional data file
Genes (8): KIF11 BAG5 HSPA1A PRMT5 PTPN1 KHSRP PTPA DSP

Column: CPR-54-e13088-s001.docx-1-Antibody
Caption: Scientific, USA was used for immunodetection. The primary antibodies used are listed in Table **S2**  Supplementary Material  Click here for additional data file
Genes (7): TCEAL1 MDM2 GAPDH BAX BCAS3 DDB1 CUL4A

Column: CPR-54-e13088-s001.docx-2-Primers_for_real-time_PCR
Caption: Scientific, USA was used for immunodetection. The primary antibodies used are listed in Table **S2**  Supplementary Material  Click here for additional data file
Genes (5): CUL4A BCAS3 DDB1 TCEAL1 GAPDH
